Paper: PMC12275121
Source: Rummagene, which extracts columns of genes from supplementary tables. Genes are given as human symbols even where the study used another organism, and not in the table's order.

Column: main.nxml-Table_2-Interactional_cellular_protein
Genes (11): STAT1, MSI1, SOCS3, TXNL1, IRF3, EFTUD2, DHX58, IFIH1, MAVS, PHLPP2, DNMT3A
